Source: Rummagene, which extracts columns of genes from supplementary tables. Genes are given as human symbols even where the study used another organism, and not in the table's order.

Genes (20): ZDHHC1, ZDHHC11, ZDHHC12, ZDHHC13, ZDHHC14, ZDHHC15, ZDHHC16, ZDHHC17, ZDHHC18, ZDHHC19, ZDHHC2, ZDHHC20, ZDHHC21, ZDHHC22, ZDHHC23, ZDHHC3, ZDHHC4, ZDHHC5, ZDHHC6, ZDHHC7
Column: v1.xml-Table_2-DHHC_Name

Paper: PMC5874170
